Paper: PMC8579241
Gene lists read by software from the paper's tables and supplementary files (Rummagene). Names were converted to human gene symbols, whatever the organism studied; row order is not kept.

Column: main.nxml--Antibody
Caption: (Vector Laboratories, Burlingame, CA). The antibody dilution and antigen retrieval conditions are detailed in **Table 1**  Antigen Retrieval and Antibody Dilution Conditions Used for IHCCD4CD8FOXP3BrdUITGA2ARG1NOS2CD68F4/80
Genes (7): CD4 ITGA2 CD8A CD68 NOS2 FOXP3 ARG1
